Paper: PMC11409738
Source: Rummagene, which extracts columns of genes from supplementary tables. Genes are given as human symbols even where the study used another organism, and not in the table's order.

Column: 40246_2024_672_MOESM13_ESM.xls-Table_S6a-Unnamed_4
Genes (144): KPNA3 TMEM87B CNTN5 RABGAP1 INPP4B TMEM51 CIAO3 SLIT3 CDH13 CNTLN LDLRAD4 TBC1D1 DAGLA ITM2C MAGI3 AUTS2 TGM2 CEP55 CR2 ZMYM4 CRYM CPS1 CABP1 NALF1 PLCB2 EMCN H1-6 NOX3 CIZ1 ZNF638 CA10 HADHB GJB2 CACNB2 NTM PSMD13 SLC17A4 EBPL LILRB5 BPI PRKN FAM120B HFE SLC17A2 NRG1 NFASC CLTCL1 CNTN4 DTNB EIPR1 RBFOX1 TIAM2 ITGB6 FMNL2 ADGRG7 STX8 KIAA0319L SLC35F3 PSMB2 ENOX1 NLRC5 UNC5C PITPNC1 TAFA5 AGTPBP1 KRT2 SPIRE2 TTC39B GSDME ITGAL LRRTM4 MAML2 NAV2 KCNIP1 RHOBTB3 ATP2A3 MAGI2 SH3RF3 CNTNAP2 RBFOX3 NRXN1 CUX2 HECTD4 ARMC9 PPP1R9A LIPA ABCC11 GLI1 PTPRD PIGB FNBP1 LST1 GNG4 AHNAK2 XAB2 CTNNA2 PASK CFAP299 MYRF BST1 PNLIPRP3 RAB11FIP3 CHST6 WNT3 CDK10 TRPM4 RANBP3L COBL CCDC14 GMDS SFPQ GRIA1 RAB38 RABEP1 CRB1 CD28 FLOT1 NELL1 ADORA3 THSD7B RPS6KA2 ADGRD1 CSMD2 HIVEP3 CCDC60 OAF NBEAL1 ETFB MYO3B RIT2 ETV5 DLGAP2 STXBP2 MYLK INSC CRBN PRSS53 GRIK2 MTMR7 BEST1 MC1R ITSN1 ZNF71 TRERF1

Column: 40246_2024_672_MOESM13_ESM.xls-Table_S6b-Unnamed_4
Genes (149): DACH1 RBFOX3 RIT2 FRMD4B ADGRL2 CDYL2 SAMHD1 HHLA2 ASIC2 EIPR1 ARHGAP26 KALRN ACSM2B GJB2 DYM RHOBTB3 ADGRD1 TAFA5 FMNL2 INPP4B DACT2 CEP152 PIGZ NAV2 GABBR2 ACAP2 TNIK BEST1 ULK4 CUX1 FAM120B PTPRD CEP55 ITSN1 SRRM4 RTN4IP1 GALNT18 PTPRN2 EPAS1 SERINC5 CTNNA3 RBFOX1 PPP1R7 EDAR UTP20 ZMYM4 PCLO COBL BPI CHST6 DAGLA SIPA1L2 AUTS2 TMEM87B NELL1 PKD1L2 PIH1D1 RANBP3L ATP10A SORBS2 PSMB2 FAM135B GRIK2 SMYD3 MYO3B OAF LPP MPP7 MAML2 ACTN1 PCSK5 SLIT3 GPM6A KAZN TVP23C-CDRT4 INSC MYRF TOX2 HCN3 COL6A5 SORCS2 CNTN5 TERF2IP ATP1B1 MAGI2 NKAIN2 NYNRIN HSD17B4 STX8 ACAN ADAT1 GRIA1 KCNH7 EFR3B CTNNA2 POC1B TNFAIP8 SH3RF3 NRXN1 ADAM17 CSNK1G1 CNTN3 PLA2G2D MACROD2 CACNA1G TSPEAR TESPA1 CABP1 ETV5 CACNB2 MAGI3 DCAF5 SLC24A5 AGTPBP1 GPC5 BLTP1 CABLES2 DYSF VAC14 THSD7B APBB2 ABCC11 KCNMA1 SLC26A9 MECOM RNF220 PASK LHFPL6 QRSL1 KIF3A PARP1 DTNB MYH15 TGFBR3 WLS CDCP2 SH3BP4 TMEM51 KCNIP1 RFX3 SLC29A3 MYLK CHRNA2 ERG TBC1D1 ZNF423 RALYL ZBTB21 SP140L

Column: 40246_2024_672_MOESM13_ESM.xls-Table_S6c-Unnamed_4
Genes (136): CHMP1A DCC MYO3B MLLT3 MYLK KIAA0319L ATP1B1 YPEL5 LRRTM4 PRKN TBC1D1 UTP20 ETV5 CCDC14 KALRN MAGI2 SFPQ PSD3 GNG4 RNF150 TMEM87B CSMD2 VCAN NYNRIN STXBP2 SLC26A9 GRIK4 PDCD1 INSC TMEM51 ULK4 KCNH7 PATJ NETO1 RBFOX3 F5 EIPR1 RPL6 USP13 CA10 ARHGAP26 H2AZ2 DLGAP2 PALM FOXP1 SULT1C4 BLZF1 CACNB2 EDAR STX8 ATXN7L1 LHFPL6 RBFOX1 NRG1 KCNIP1 KRT2 SIPA1L2 MAGI3 TERF2IP TIAM2 NME7 CLTCL1 RABGAP1 PIGB KPNA3 GSDME NELL1 SLC24A5 CSGALNACT1 HCN3 GMDS MYRF CPS1 DTNB ZMYM4 EBF1 ABCC11 ZFPM2 RANBP3L WNT3 NTM COL8A2 ADAT1 CELSR1 CHST6 TYRP1 HECTD4 KCNMA1 PTPRD RIT2 CNTNAP2 LIMK2 EBPL ADTRP CTNNA3 TAFA5 FMNL2 PASK CABP1 SPMIP11 BPI FNBP1 TTC39B GRIA1 OAF CACNA1I MC1R OSMR TTC7A OLA1 XRCC4 CFAP61 SLC35F3 JAZF1 PRSS53 NOX3 FAM120B HADHB ZNF71 ITSN1 ITGAL NAV2 MAML2 CDH13 PLPPR5 XAB2 PSMB2 PLCB2 MTMR7 AGTPBP1 ARMC9 GRIK2 TRAPPC9 BST1 AGO1 GLIS1
